Paper: PMC6067789
Source: Rummagene, which extracts columns of genes from supplementary tables. Genes are given as human symbols even where the study used another organism, and not in the table's order.

Column: ott-11-4377.nxml--Gene
Caption: qRT-PCR was performed using the SYBR RT-PCR premixture. qRT-PCR primer sequences are listed in **Table 1**  Quantitative RT-PCR primer sequences (all sequences from 5′ to 3′)β-actinBaxp53p21GATA3ELF5CDK1CDK5CDK9CDK10MMP2TIMP1TIMP2
Genes (10): CDK1, CDK10, CDK5, CDK9, ELF5, GATA3, MMP2, TCEAL1, TIMP1, TIMP2
